Paper: PMC5243181
Gene lists read by software from the paper's tables and supplementary files (Rummagene). Names were converted to human gene symbols, whatever the organism studied; row order is not kept.

Column: v1.xml-Table_2-Gene
Genes (16): OR3A2, SHC4, PCSK1, UTS2, LEP, SLC4A4, LY6D, MGAM, CIDEC, TDRD12, GLYAT, PSG4, RETN, C8A, SLC19A3, PIWIL2
